Paper: PMC9947504
Gene lists read by software from the paper's tables and supplementary files (Rummagene). Names were converted to human gene symbols, whatever the organism studied; row order is not kept.

Column: Table_1.xlsx-Venn-Tran_vs_Mock
Caption: RNASeq data of cell lines as well as patient cohorts with the respective adj-p-value and fold changes for each gene in each condition  Click here for additional data file
Genes (6): SLFN5, TRIM5, HLA-E, CXCL8, PARP12, IFI44L

Column: Table_1.xlsx-Venn-Tran_vs_Empty
Caption: RNASeq data of cell lines as well as patient cohorts with the respective adj-p-value and fold changes for each gene in each condition  Click here for additional data file
Genes (32): H2BC3, KRT7, COL1A2, ZNF521, ALDH3B1, COL1A1, TRAF2, ABHD18, RIOK1, AKR1B10, N4BP2, NFKBID, CFAP20, CAVIN1, MRPL4, IGFBP7, PTN, CCNL2, SPARC, AKR1B1, ERV3-1, SDC2, IL32, MMP2, IGFBP5, TIMP3, MIGA1, HOXD4, THY1, IRAK1, SSH3, HLA-C

Column: Table_1.xlsx-Venn-Mock_vs_Empty_and_Tran_vs_Empty
Caption: RNASeq data of cell lines as well as patient cohorts with the respective adj-p-value and fold changes for each gene in each condition  Click here for additional data file
Genes (14): STAT3, DUS1L, PHIP, HMGA1, REG4, CSNK1G1, KIF20B, TRADD, PREX1, ALDH1A1, NUBP2, MSMP, FOSL1, RAB5C

Column: Table_1.xlsx-Venn-Mock_vs_Empty_and_Tran_vs_Mock
Caption: RNASeq data of cell lines as well as patient cohorts with the respective adj-p-value and fold changes for each gene in each condition  Click here for additional data file
Genes (73): IFIT1, TNFSF10, USP18, LY6E, IRF1, IFITM3, OASL, CLTRN, SAMD9, CMPK2, TLR3, SAMD9L, PARP14, CCL5, TMEM62, PARP10, RTP4, CXCL11, STAT1, STAT2, APOL1, XAF1, IFNL2, OAS3, IFITM1, SP110, LAMP3, ISG15, TAP1, TMEM140, THEMIS2, DDX60, TRIM22, DTX3L, MX2, NLRC5, IFIT2, GBP5, OAS2, GBP4, IFI44, TRANK1, HERC5, RIGI, GBP1, HELZ2, PLAAT4, HSH2D, PLSCR1, MMP13, ZC3HAV1, IRF7, IFIT3, IFIT5, UBE2L6, CXCL10, MX1, IL6, SP100, APOL3, CFB, PSMB9, IFI16, RSAD2, SHFL, OAS1, PARP9, IFI27, GMPR, PLAAT2, IFIH1, ZNFX1, UBA7

Column: Table_1.xlsx-Venn-Mock_vs_Empty
Caption: RNASeq data of cell lines as well as patient cohorts with the respective adj-p-value and fold changes for each gene in each condition  Click here for additional data file
Genes (53): MELTF, TRIM21, GLIS1, N4BP1, HLF, SOX9, STX1A, IL22RA1, PPP3CA, KLF6, APOL6, PNPT1, CAVIN2, NR1D1, ARL14, WASHC4, IFI6, G6PD, TRIM38, MAS1L, TAPBP, IFNL1, CD68, WDR97, EPSTI1, GALNT3, OGFR, BIRC3, SLC25A28, PML, NBPF9, CD274, NMI, SAMHD1, IL1A, TENT5A, IRF9, MYD88, CSF1, DLX2, TMEM168, IL15RA, IFNB1, CTNNA1, RBP1, DHRS9, SECTM1, IFI35, AKR1C2, H4C4, HERC6, TDRD7, RAB3IL1
